Gene lists read by software from the paper's tables and supplementary files (Rummagene). Names were converted to human gene symbols, whatever the organism studied; row order is not kept.

Genes (82): ACSM2A, ACSM2B, AKAP12, AMN, ANPEP, APLP2, AQP1, ATF3, ATP1B1, BICC1, C12orf75, C19orf33, CCL2, CCN1, CD151, CD24, CDH6, CEBPD, CLDN3, CLDN4, CLTRN, CLU, CPM, CREB5, CXCL1, CXCL14, EGR1, ELF3, EPCAM, GDF15, GSTP1, HCFC1R1, HSP90B1, ITGB8, ITM2B, KLF6, KRT18, KRT8, LAPTM4A, LEPROT, LTF, MDK, MGST1, MT1E, MT2A, NAT8, NFKBIZ, NTN4, OCIAD2, PIGR, PPFIBP1, REG1A, RETREG1, RHEX, RHOB, RND3, S100A10, SDC4, SERPINE2, SLC22A2, SLC3A1, SOCS3, SOD2, SOX4, SOX9, SPINT2, STAT1, SYCE1L, THBS1, THY1, TMEM176A, TMEM176B, TNFRSF12A, TNFSF10, TPM1, TSPAN1, UGCG, UGT2A3, VCAM1, VIM, VMP1, ZFP36L1
Column: JCMM-25-4684.nxml--gene
Caption: After filtering the cells with < **2**  The top genes, defined as high fold change, of PT5PIGRSOX4CLUCD24NEAT1MMP7KRT18LTFCDH6VCAM1TSPAN1CCL2ITGB8AKAP12TNFSF10ACSM2AC19orf33AQP1TPM1NTN4MT1ERHOBTNFRSF12AKLF6REG1AKRT8LINC01320CYR61UGT2A3CLDN3ELF3SOX9ATF3GSTP1SPINT2VIMCXCL1VMP1C12orf75TMEM176ATMEM176BBICC1EGR1LEPROTACSM2BCPMTMEM27THBS1UGCGSLC22A2LAPTM4ASERPINE2MGST1ANPEPNAT8PPFIBP1ZFP36L1SLC3A1MT1 MMT2ACLDN4HSP90B1MDKSYCE1LITM2BAMNTHY1OCIAD2C1orf186STAT1MYCMT‐CO1CXCL14GDF15SDC4FAM134BSOD2CEBPDS100A10APLP2ATP1B1SOCS3RND3CREB5EPCAMHCFC1R1NFKBIZCD151

Paper: PMC8107090
